Paper: PMC7314806 (part 1 of 2)
Source: Rummagene, which extracts columns of genes from supplementary tables. Genes are given as human symbols even where the study used another organism, and not in the table's order.

Column: 41467_2020_16978_MOESM3_ESM.xlsx-IMAC_Details-Unnamed_4
Caption: Thus, we exploited a phosphopeptide enrichment method coupled with liquid chromatography tandem mass spectrometry (LC-MS/MS)4**1**  Supplementary Table 1
Genes (1925): CNPY4, MCM10, GEMIN5, ATP2B1, TBC1D15, KTI12, PLXNC1, CDS1, TWF1, THUMPD1, EGFR, COQ9, BIN1, RBM25, DIP2B, TMCC3, PLEKHA1, CDC37, PSMD2, HSP90B1, PABIR1, CIP2A, CX3CL1, TERF2IP, GORASP1, NUCKS1, SNX2, TRIM56, SH2D5, DDX20, ADAM17, EEF2, PLEKHM1, KCTD15, CAPRIN1, PI4K2A, REEP4, PPP1R13L, RASSF6, IER3, EPPK1, PPP6R2, USP36, MAPKAPK2, LIMD1, TTF1, PDE5A, SPHK2, LTV1, SLX4, STEAP2, AVEN, PRPSAP1, RPAP3, SLC39A10, JPT1, TXLNA, TBC1D5, SLC7A1, PBXIP1, SLC4A7, NUCB1, RUFY2, CCDC186, POLR2A, NSD1, CETN2, MEPCE, GGA3, C17orf75, PLEKHG3, NIBAN1, RIOX1, BAZ1A, ATAD1, PGK1, DCK, CPSF6, TJAP1, ANKS3, SYNJ1, PDLIM2, DYNC1LI1, SEC31A, PHIP, CARHSP1, GCFC2, TMEM171, NUP107, TMEM245, SOD2, PINX1, DYNC1H1, DCP1A, TMEM186, DDX10, CENPE, PIKFYVE, MAP4K5, SYDE1, BAIAP2L2, MSANTD2, UBA5, ZNF608, TRMT1, RBMS2, KIF15, TAF6, NUDC, OCIAD1, RBM17, MLLT3, POM121, NSUN2, ZC3H3, SCAP, RPS2, RAB3IP, DNTTIP2, SCEL, CHAMP1, RNF187, GTPBP1, RPS8, SUZ12, SERBP1, API5, APBB1IP, SACK1G, LACTB2, DNAJA2, ATG2A, DDX42, GAB1, RNF40, GLI3, TARDBP, RIN3, GIGYF1, SCAF8, EIF2AK3, AGAP1, CBX8, PHC3, SQSTM1, CHERP, PRPF38A, MRTFA, CASP8AP2, BMP2K, TMEM63B, KIF20A, MAP3K3, HMGN5, GOLGA4, TASOR2, ZBED6, RABGAP1, STAG1, POP5, FBXO42, PIP4K2C, LLGL1, IMPA1, CERT1, RPS6KA3, ARHGAP17, FAM91A1, PDCD11, INF2, HEXIM1, RPL18A, NCK1, ATG7, USP9X, ACBD3, PREP, LUC7L3, GSK3A, PBDC1, SRF, PGAM1, EMG1, CDC42EP2, KPNA2, SVIL, PTPN1, DBR1, ANKRD10, SNX1, HACD3, BAIAP2L1, DENND1A, PLEKHA2, CCZ1, FZR1, EPS8, TWIST2, BRD8, FLCN, NRBP1, INTS10, KIF21B, PPAT, RGL3, PTPN14, SAP30BP, ITPRID2, MOSPD3, EDC4, RAVER1, SEC23IP, FAM110A, RABL6, RAB12, TBC1D17, GTSE1, SLC20A2, REM2, IRS1, RPL4, WDR26, MDH2, DENND2A, SH2B3, MAP2K4, DENND5B, KIAA1549, DSG2, DOCK5, NUDT5, NAV3, NAP1L4, KHDC4, PDLIM7, RBMS1, PDLIM4, EHD2, SLC25A46, MTFR2, PML, RALBP1, PDCD5, PJA1, TPRN, SNX9, MADD, IKBKB, GSK3B, ZW10, DEPDC7, ABCC5, SETD6, NECAP2, ASF1B, NUP188, PPP4R2, ZFYVE19, TOM1, PRAG1, LCA5, TACC1, ARHGEF28, NAA15, MSANTD4, IQGAP1, TRAPPC14, NAB2, ATR, KIAA1671, RPSA, RPL6, PIAS1, TDP1, NPM1, UBE4B, STRN, CC2D1A, SAMD1, MUS81, LRCH4, WDR70, SPRY1, KRI1, TRPS1, ZNF687, NUSAP1, NKTR, LRRC41, DMAP1, CNNM4, PWP2, AKR1B1, HIRIP3, TRA2A, ANLN, PDCD4, ZFAND2B, JUP, FAM193A, DYRK1A, IGF2BP1, APRT, SIK2, TMEM131, SLBP, RER1, NUP210, FYCO1, PLEKHO2, AFF4, MEF2D, CPD, KATNB1, FHDC1, ARHGAP12, STRAP, CCNL1, ARNT, PRPF38B, PLCB3, NGDN, RPLP2, HLCS, RERE, GRB7, RPL31, DEPDC1B, SUGP1, BUB1B, YTHDF2, CAP1, AJUBA, RPS3A, DVL2, RASL12, USP53, RBM19, GOLM1, ANKS1A, EIF4A1, EXOC4, TAB1, ALKBH5, ARHGAP42, RNF19A, NR2F6, UTP18, SAMHD1, POLA1, HES1, CFAP97, SHB, TPD52, WASF2, SPNS2, FOXM1, UGDH, STIM1, STARD13, ATP11C, MCM3, SNX7, NCBP3, HEATR5A, INTS15, PPP4R3B, EML4, NVL, SLC6A6, BAZ1B, ATP13A1, BCKDK, SCIMP, APOBR, RC3H1, DDX21, KHDRBS1, SPRY4, RAB3GAP2, TLE4, IFNAR2, RAN, GNL3, SUPT6H, TNRC6C, METTL3, ZFR, GCH1, RPS3, ITPKC, FAM177A1, KIF5B, USP1, KDF1, PPHLN1, ZNRF2, GPALPP1, DDX51, BCCIP, NSRP1, PSMA2, RBM20, FNBP4, FMNL3, SLC7A7, HSP90AB1, VRK1, TUBB, UNG, SLAIN1, GOLGA5, TRIP6, DCAF5, AMMECR1, CRYAB, PPP1R2, TCF12, MTA3, FGD3, USP16, GNL2, PTPRJ, UGP2, METTL1, DDX39A, FBXO28, TOPBP1, RPS7, ETHE1, ALS2, CCNE2, BIRC2, RMDN3, PEX19, GON4L, BRAF, FAM117B, TFDP1, MECOM, ENKD1, TNRC18, CHMP4C, PIK3R4, TOP1, USP8, MPHOSPH10, CLASP2, CDS2, UBQLN2, SDE2, BLNK, PAIP2B, MED15, TSNAX, NOC2L, APEX1, FAM114A1, SCP2, ZNF609, CERS2, MLLT10, TENT4B, VASP, HMGA2, STIP1, CYS1, TBC1D8B, DPY19L1, MAVS, SMAP2, LSM14B, RPS27, IWS1, IMPDH2, CDC42SE2, MAST2, EIF5B, PLCG1, APC2, KDM3B, AFAP1, NDRG3, ZHX1, FOXK1, RANBP2, MED19, NOP56, PRKCI, ZEB1, GPR39, ALAD, AAGAB, CD2BP2, ESCO2, RPS20, DAXX, DOCK11, TRPM4, PPP1R12C, GCK, MTMR1, IFNGR1, PGM3, MAP3K2, WDR91, ZFPL1, HOOK3, MCM3AP, ZFAND5, RRAD, ZNRD2, PPP6R1, NOP14, RPL17, ARAF, MYCT1, TRAPPC12, SRGAP3, EFHD2, MEX3C, VPS4B, AGPS, UBE3B, CLCC1, RIC1, EMD, ARFGEF1, CDCA7L, ZNF516, CBX6, EEF1A1, MCM2, PPM1K, CKAP4, PITPNM1, CARMIL1, PSMF1, CDC42BPG, TFPT, PLCD3, MCM6, KIF4A, SASH1, CDK17, MDH1, ARFGEF3, TEAD2, CGN, ZNF703, CTNNB1, IFT38, ATP7A, VPS72, LLGL2, STIM2, SAP30, GPATCH4, KIF11, TSHZ1, PROSER2, PTGFRN, NUP214, SAFB, PDAP1, MCRS1, RSBN1, THUMPD2, PTPN3, HECTD1, C18orf21, DAP, TSC22D4, COIL, ALMS1, SIPA1, TTF2, TRIM24, BACH1, TAF9, PEBP1, GCDH, RRP1B, HSPD1, METTL26, ABCG2, AGO2, AIMP2, ANXA3, BRD2, RPS15, TALDO1, MPHOSPH8, FLNB, LBH, RAD51AP1, CIAPIN1, VANGL1, CDC20, UBE2E3, SKA3, C1orf52, BMPR2, TOR1AIP2, ABCB11, EIF5, PAPOLG, LCOR, MPZL1, F2RL1, KARS1, TOP2B, BOP1, TUSC2, CHCHD6, INPP5E, RFX1, SMIM13, NELFB, SH2D4A, MBNL1, RRAGC, BBLN, SCARF2, RPL5, ANKRD49, NMT1, DNMT1, SPAST, ASH1L, IGSF5, NUP98, RAB23, TRAM1, REST, ELOA, USP15, EEIG2, GPBP1L1, FARP2, DNMBP, AZI2, ERBB2, ISYNA1, UBXN4, MORC2, UNC119, PARVA, SLC5A6, RBMX, MAK16, NSD3, KDM2A, PRKD2, PDE3B, ATRX, RXRA, ATAD2, STARD10, DMD, AUP1, MAP2K1, MID1IP1, SARNP, AHDC1, CCAR2, TICRR, BUB1, BRIP1, APPL1, RAB3GAP1, DCAF6, ZNHIT3, GJA1, ATF7IP, PI4K2B, ILRUN, SLC7A6, RANBP1, IRS2, AKIRIN1, ARHGEF12, TUT1, NPHP4, MSL1, CCDC86, PIMREG, SRPK1, ZNF827, RYBP, UBL7, SYNE2, NACA, PURA, HSPH1, TRAP1, DENR, KLF16, SNAPC2, OSR1, GTF2F1, TAF12, ELL2, FOSL1, UCKL1, SPATA13, AP4E1, GLCCI1, TBCB, AHCTF1, SARDH, CHMP4B, BAD, LEMD2, DFFA, GPN1, COPE, SPAG5, MAP2K2, CRTC3, CCDC93, CYB5B, CNTROB, HDGF, LZTS2, FAM110B, CSTF2, PNPO, TANC1, MIB1, GCLM, PGM2, TUT4, EXO1, IRX3, TTC1, INO80C, PGRMC2, STON2, TBC1D2B, SMG6, ZFP36L2, PPP1R7, UHRF2, CTNNA1, ZFHX3, CSTF2T, REXO1, VCP, NPAT, ACADS, POGZ, CAMLG, ATP7B, RPRD1A, ANKIB1, JMJD1C, PDLIM5, RPUSD2, KMT2C, RIC8A, RPL23A, STAU1, CDH6, DDX41, DSN1, SH3BP2, RTKN, PER3, INTS12, MRGBP, ELP1, AMPD3, E2F4, DNAJC5, KNL1, JADE1, EXOSC5, BICC1, CCDC6, CBARP, CASP7, FNDC3A, ANKRD28, ASH2L, ABCA2, ACKR1, MUC4, GORAB, CC2D1B, ACSM1, ZBTB22, RBM34, AHCYL2, EEF2K, CDK2, CCT3, PSD4, MFF, SPC24, MISP, OSBP, CCM2, PTMS, SACK1H, ERCC5, LY75, CCDC61, TMEM230, RPS10, NCOA5, VSIG10, MED7, GRK2, SOWAHB, MTMR6, MACF1, ARHGAP1, SRA1, SSB, VMP1, BLM, C2CD3, WTAP, OGFR, IFT54, STAT5A, NCOR1, FSAF1, GTF2B, TTC7A, CENPC, AMOT, FKBP4, PTPN21, MEA1, ASXL1, ELL, RPUSD1, ADD1, FKBPL, RAD18, BLTP3B, NHERF1, AARSD1, WIPF2, LBR, TNRC6B, GTF3C2, WDTC1, EXOC1, RBM12B, RAB11FIP1, RBMX2, RNF2, C1orf198, BLOC1S4, INTS1, PACC1, NOP2, PDCL3, TULP3, SMG1, SLC12A6, INTS13, ARL13B, CAND1, PTOV1, MIA2, MCMBP, PSMD3, TPT1, NCK2, RELB, LGALSL, NAB1, TOMM70, AKR7A2, KLRG2, FOXC1, CSNK2A1, TNFAIP3, SH3D19, PCNX3, BRSK1, G3BP1, NUCB2, SLC35E1, HSP90AA1, MAPK1, ZC3HAV1, BYSL, SLC39A6, XPC, BHLHE40, PDIA6, CTPS1, SH3BP4, FNTB, RACK1, EVA1B, LPAR2, TBCD, BRCA1, ARHGAP11A, DDI2, KRT7, MTA1, CRKL, C6orf132, SNX8, SRPRA, ZNF106, SALL1, BOLA1, KPNA4, YJU2, MAST3, DYNC1LI2, GPAM, RHPN2, CAMSAP1, CDK5RAP2, ZNF185, BIN2, IQCE, MTFR1, VIRMA, RBM28, SUDS3, MTCL2, ICE1, ZNF768, SCYL1, COMMD1, RAB11FIP5, BAG6, NRBP2, AIF1L, PCIF1, ZC3H11A, PMS2, RRM2, C9orf78, AMMECR1L, TRIM28, ATP1A1, WWC2, HEXIM2, CHCHD2, DOK1, SLC4A4, ZFP91, CHORDC1, RASA3, MSRB3, NEK1, WDR47, ACLY, RB1CC1, GCC1, RANGAP1, EEF1G, SCX, ORC1, UBR5, CDR2, SLX9, VGLL4, ESS2, SPAG7, ANP32E, IMPACT, CAAP1, NONO, HMGA1, TJP3, SRSF9, C4orf46, NUP160, MRPL1, DENND2B, SYNPO, CAV2, CCNL2, RAP1GAP2, EIF6, KLC2, ZC3H4, FOXO1, CCP110, LARP7, UPRT, WDR44, ALKBH3, AQP1, LSM8, RBM15B, POLDIP3, RRP9, PAGR1, ITGAV, GNL1, EAF1, GATAD2B, THOC2, ZNF326, SRSF6, GOT1, SNX30, ANXA5, NMT2, PRKCA, BORCS6, SART1, RGS12, SLC9A1, MYH10, WDR90, RMDN2, XRCC1, HMGN1, ZBTB14, SREK1IP1, SF3A1, AIMP1, SORBS1, VCPIP1, PDS5A, BRIX1, NAA30, ADAT2, NCAM1, RRBP1, NOMO1, ARL6IP4, NAP1L1, PROSER3, MLH1, LRP1, ZGPAT, CBY1, USP42, SF3B1, AMPD2, PELP1, RBM7, MAP3K21, U2AF2, UBR1, TPX2, SNX17, AKT1S1, MBD2, CEP41, PRPSAP2, CLK4, ABCF1, EIF3F, CASP12, STAG2, GLIS3, UBE2Z, REEP3, SEC62, SHROOM4, NME1, GMEB2, NFATC2IP, EVL, ZNF281, CCDC102A, MTFR1L, PPM1G, DOCK1, PHLPP2, PUS10, DPH1, BAG3, COPS3, CRTC2, CLK2, CDK12, TBC1D10A, PEX14, MELK, NRBF2, FGD6, NUP43, POLR1F, NAXE, KIF22, EHD4, ZCCHC8, PRR15, EXOSC9, INPPL1, PASK, CDC26, KIF23, CCDC12, HIVEP2, NOP58, UHRF1, NFIB, COPB2, YY1, NCOA7, RAD21, STK11IP, ELFN1, HSPG2, KIF1C, SUGP2, CDKN2AIP, AP1B1, ANKZF1, OSBPL3, FUNDC1, KNOP1, SAFB2, PAK1, CHD4, PHRF1, ADNP, MCRIP1, KIAA0586, CSDE1, PRPF3, RBM14, VEPH1, KLF3, MTMR2, FLNA, EPB41L2, SPRED1, ZNF830, MKRN2, USP4, DVL3, RPP25L, RFLNB, PRRC2A, ARPP19, RIPK1, NCAPH, COPG1, WDR43, TNRC6A, SPICE1, FARP1, GLE1, PTPN13, MBD5, PBK, TMEM94, SNIP1, KRT19, PACS2, ZNF148, KLC1, CEP76, SAMD4B, KDM4C, PCMTD1, BEND3, MSH6, RAD23B, L3MBTL2, PEG10, PPP4R3A, ANXA2, SMC4, PNN, SEC22B, SNX15, SRGAP2, ERRFI1, MAP3K5, ALDOA, UTP14A, RSL1D1, STUB1, H1-5, ATL2, PCYT1A, RAD54L2, CBX3, UQCRHL, MAP1B, PALM3, MMACHC, TSSC4, PPP1R13B, CAPG, KRT4, SMTNL2, TMEM115, LRCH3, TCOF1, VRK3, YES1, DDX54, ZC3H14, NADK, FOSL2, LASP1, TAF3, SNRK, PSPC1, RIOK2, SMARCA2, STX7, FCHO2, UNC45A, BRD7, SERINC1, SOWAHC, SDHA, GRIPAP1, PSMD14, GPATCH8, BRD9, LPIN3, OPTN, ABRAXAS2, PSEN1, ANP32B, APBB2, KLC4, CACTIN, RNASEH2A, LATS1, RRP12, MVB12A, RNF20, WDR4, CTDP1, MAP3K20, PFKFB2, USP24, NCOA6, DTNB, SIRT1, POLE, SPECC1L, GMPS, CDK16, TRIM3, AEBP2, PAIP2, HCFC1, TMSB10, SEPTIN5, SENP7, PPIL4, PHF2, EPS15L1, TMEM51, CENATAC, NUP35, AKTIP, CFDP1, CHRAC1, MTMR14, HUNK, MCM4, RNF169, STMN1, AKAP12, RANBP3, BCL7B, TRPV4, GIT2, EPS15, AMOTL2, RNF34, INTS3, ADCY6, SOD1, JMJD6, CEP170, CCDC25, RAI14, ZNF800, VAV2, HDAC2, VPS26B, ERCC6L, OTUD4, SKP1, LAD1, GBA2, STT3B, USP20, GAS2L1, FAF1, JADE3, VAMP4, GPS1, EPB41L4A, ERF, CLSPN, NOPCHAP1, GPSM2, COX5A, MCPH1, AP3B1, MTA2, TINF2, PCNP, MAN1B1, ARHGAP27, NCOA3, ERI1, LSM12, TRIP12, UBE2O, IGF2R, MAP3K11, VPS13B, FOXA1, LIG1, PGM5, SRPK2, FXR2, RLIM, SP1, SRSF2, MME, HMGCS1, LRRC47, AVL9, CMTR1, RPLP0, NXF1, HSPB8, DIDO1, SUPT7L, EP300, GZF1, SNTA1, BNIP3, WBP4, C10orf88, RPLP1, ZCRB1, DYNC1I2, C1orf116, MLF1, FAM76B, PGM1, NFRKB, CLK3, BAG4, TRIR, TEX2, DDX1, ZHX3, CCNK, ACO2, WNK4, PEAK1, TMEM40, CEP131, CPSF1, PTPRK, CDK11B, IQSEC2, CAMSAP3, TRIM25, SNX12, CEP170B, CENPU, SLC43A2, MB21D2, TMF1, TOE1, CEP152, PARP12, ALDH1A2, EML3, GOLIM4, TLK1, KHSRP, RPL18, DAB2, MED26, USP54, LRFN4, CBX1, WDFY3, ATXN1, ARMC10, RAD9A, SNX24, ZNF318, FGD4, HMCES, IRF2BP2, DPYSL2, ASNS, NEK3, VAPA, NMD3, TECR, OSBPL11, LRP2, HIRA, CENPA, CTTNBP2NL, SLC5A3, PHLDB2, MSL2, MYH9, MACIR, SYAP1, KPNB1, RBFA, KDM3A, SENP3, MRTFB, TGM1, CAMK2D, RETREG3, RAD23A, SMC3, RPL13, KAT6A, WAPL, R3HCC1, RANBP10, MST1, WRAP53, CTR9, MASTL, CLTA, FRA10AC1, ARL6IP6, SNX16, CAVIN1, ATG2B, EFNB2, RAB14, PAXBP1, ADRM1, KLHDC7A, RBPMS, NT5C2, GPRC5A, GEM, EHMT2, KCNK1, PLEKHA6, MVP, PRPF40A, MYO5A, DHX29, PARD6B, LIN52, ATXN2, RBSN, EPS8L2, FBXO6, LUZP1, NECAP1, WWC1, UBA1, RHBDF1, PPP1R11, TOX4, ARHGAP29, FADD, CDCP1, LRRC8D, MCM7, NIBAN2, SLC35H1, NELFA, AKAP8, ATP5F1A, BNIP2, ESF1, PTPN12, PRKD3, PRRC2B, RABGAP1L, CDK1, TTC4, C14orf93, ESYT1, GPKOW, PRC1, FOXA2, EFTUD2, SHROOM2, PGRMC1, SMARCAD1, RCOR1, CDT1, EDC3, CEP85, BAP1, NCKIPSD, CASP2, GPHN, TBC1D10B, TAB3, CCDC18, IGHMBP2, NDRG1, PATL1, TRAPPC10, THOP1, DCPS, CCDC85C, GAB2, NME2, RRP8, SMCHD1, N4BP1, ZC3H18, PDK1, ATG4B, SAP30L, SIRT6, NEK9, SLC4A11, RPS17, KRT18, MIOS, WDR3, STX4, EIF3G, DNAJA1, PFAS, CRK, PACSIN2, FOXO3, TXNRD3, EVPL, HABP4, RCOR2, KIAA0930, ANKRD17, RGL2, PLCD1, AKIRIN2, PSMA5, TBC1D1, TPI1, NUB1, UBAP2, ARPC1B, FBXO30, SLC20A1, MNAT1, F2RL3, FOXN3, JCAD, GGA1, NCOR2, PHAX, CTNNAL1, IRF9, DNAJC2, SMARCE1, ZNF592, RNF213, MFAP1, TAB2, RPS6KA4, INO80B, VDAC2, PAK2, TOPORS, LAMTOR1, GIT1, CASKIN2, TMEM102, SIK3, PHF23, UBXN1, PAN3, EIF2AK2, SFSWAP, RBM33, YBX1, GATAD2A, SMARCA5, FNBP1, NPM3, BCAS3, DOCK6, KPNA3, SH3BP1, PIP4K2B, CEP135, RALGAPB, RRP15, ANXA1, STX16, WBP11, GOT2, STK10, AP3D1, FTSJ3, HEATR3, PANK1, CCAR1, SMARCD3, ARHGAP5, ANK3, COG3, GIGYF2, E2F8, SH3PXD2B, EIF2S1, DPH2, CRTC1, DDX55, NOAZFP, SCNM1, SPTBN1, TPR, PSME2, FEZ2, MTSS1, DEK, PPIG, MAPK3, TFEB, NOB1, DTD1, PSRC1, PIEZO1, KCTD3, GPRC5C, LIN37, PSIP1, SPP1, PACSIN3, MCRIP2, KIF16B, FAM120A, CDCA3, ASF1A, BASP1, STK24, CASP8, CALCOCO1, NMNAT1, EIF4B, NDUFAB1, SNAP23, NOL8, SH3BP5L, RBBP7, CDCA2, UFD1, TPD52L2, FAM110C, TUT7, RNF168, CA13, MAP2, C2CD2L, TKT, CLK1, LEO1, PAX8, UTP15, CHD1, CBX2, RSRC2, PLEKHM3, MDC1, GRWD1, SNTB2, VPS53, ENO1, MOV10, HDAC1, CDC42EP4, ARHGEF18, NUP133, KGD4, MEX3B, SLC33A1, HDAC6, SUPT5H, HSPA1A, ZDHHC5, GSTM1, ZGRF1, IPO9, TAF7, DMWD, FAM53C, BRF1, SPDL1, EIF3A, CD2AP, NAF1, HNRNPUL2, BRD4, WIPI2, TJP2, ETV3, CSNK2B, ZBTB3, USP14, NUCLEOLIN, MYLK, KANK3, PARD3, OBI1, ABCC1, ATG16L1, RIPOR1, TONSL, FASN, RAMAC, SMG8, PAK4, ZMYM3, PWP1, IK, MAST4, JDP2, EPB41, TFIP11, KMT5A, CRY1, TOP2A, CBL, PUS7L, TRRAP, STAT1, TBC1D12, MARCKS, ARHGEF16, SART3, SLC12A4, NUMBL, GRAMD2B, ARHGEF17, WASF1, AFG2A, RPL12, RBM12, ATN1, CGGBP1, DMXL1, UBE2J1, RAD54L, CASC3, STEAP1, RRP7A, POLA2, KIF13A, POLD3, CDC45, CLASP1, EMB, BRAT1, MEX3D, ZZZ3, TIAM1, TRA2B, ULK1, PLPP6, LDLRAP1, SORBS3, PLPP2, DGKQ, ZMYM2, SP3, EIF3E, PLPP3, ROCK2, LARP4, SRSF1, MRPS28, KDM1A, ZDHHC8, ADH1C, CDC42EP1, GRSF1, PSMD1, WDR33, NCAPD3, PLEKHF2, FN1, H1-3, SETDB2, PIP4P2, SCAMP3, SLU7, TRMT10A, SEC61B, PSME3, CWC15, CDC42BPB, CCDC97, KIAA1143, ZC3H8, IRF3, HSPBP1, PPP1R12A, SRSF4, PARN, HTATSF1, MYBBP1A, GABPB2, DDX24, ATXN3, DENND5A, SND1, TRADD, LYST, PAF1, MICALL2, GYS1, NIPSNAP1, INTS8, ARFGEF2, ARHGAP23, IGF2BP3, ZWILCH, MAP4K4, MAPK11, LYSMD1, SNX5, RAPGEF2, ATRIP, TMEM176B, BNIP3L, CPSF2, DONSON, AAAS, SLC12A2, ARHGAP21, SLC7A6OS, GGA2, HSPA8, ARFGAP2, DGCR8, PSMD9, EIF3C, ISCU, ID2, TMX1, NCBP1, BDH1, LTN1, SOCS6, NASP, CHD2, CSRP1, PSMA3, ACOT1, PPL, EYA1, ARL14EP, HDLBP, PSMC4, FRS2, SOS1, H1-4, PACS1, C9orf40, CLTC, FLNC, BLOC1S3, CDC5L, SEPTIN7, TRIM2, RIOK1, CNOT12, ADAT1, FHOD1, SGPP1, CDK18, PDE12, SSR1, EHD1, KIAA1328, ZFPM1, ARHGAP35, RHBDF2, WASL, HIBADH, C1orf174, TMCC1, GOLGA2, KIF18B, MAGI3, NEDD4, TNK1, IPO7, GLUD1, MAP3K1, IRX5, ASXL2, ARMC1, WDR55, PHF12, ANKRD44, ACSS2, ITPR3, SLIRP, CNOT3, KLC3, PDHA1, TMEM184B, SRP14, NUFIP1, OTUB1, PRMT2IP, RICTOR, MED13L, MIEF1, EVI5, ZSCAN21

Column: 41467_2020_16978_MOESM3_ESM.xlsx-IMAC_Summary-Unnamed_9
Caption: Thus, we exploited a phosphopeptide enrichment method coupled with liquid chromatography tandem mass spectrometry (LC-MS/MS)4**1**  Supplementary Table 1
Genes (1828): PCNP, YBX1, AQP1, NAF1, FRS2, COX5A, SNX8, NOB1, PGK1, NDUFAB1, PAF1, H1-5, ATP11C, HMGN5, CC2D1B, MTA1, CPSF2, SPDL1, NCKIPSD, EXOC1, ARHGAP5, FNBP4, CAVIN1, BMP2K, SLU7, LARP7, PRPF40A, RBM12B, ITPKC, LBH, TEX2, HMCES, NUP35, NEK1, ZNF318, PDLIM5, FAM117B, FCHO2, CX3CL1, ANK3, PGM3, AZI2, NUFIP1, HIVEP2, AP3D1, CNOT12, PPP1R12C, RANBP10, NIBAN2, RAMAC, NSD1, SMARCE1, TEAD2, NADK, PARD6B, SGPP1, CENPU, PPP4R2, XRCC1, OPTN, USP8, NEK3, DNMT1, COQ9, ABCG2, AHDC1, CSTF2T, KLC3, RAD23A, ZEB1, CDK5RAP2, GLE1, ADNP, C1orf174, PLCB3, THUMPD2, AMMECR1L, DYNC1LI2, NAB1, VAMP4, GOLGA4, TRIM25, DENND2B, MME, EEF1A1, NCOR2, ATP7A, SART3, SALL1, NCK2, EML3, PUS10, NMT1, SLAIN1, WDR4, POLE, CIP2A, ARHGEF18, MED19, NUCB2, SNTA1, DENND1A, DNAJC2, SPNS2, FLNA, ASF1A, BAIAP2L1, GAB2, CDK17, MTA3, MTMR6, RPL23A, NUSAP1, ICE1, ARNT, CASC3, LAMTOR1, GOT1, IQCE, CCZ1, KTI12, SHB, TAB3, CRTC1, RACK1, STIM1, SNIP1, NAV3, DAP, MEX3B, ZGRF1, ZNF185, GAS2L1, DFFA, TRIM3, UQCRHL, CAMLG, YY1, LLGL2, PGAM1, OSBPL3, VASP, RAB3IP, CENPC, MAP3K20, GLI3, PEAK1, TRMT10A, RNF34, ZC3H14, CDC5L, EML4, SNX24, FAM53C, ALDOA, PHC3, VMP1, PAXBP1, NOP2, POLD3, MYBBP1A, KPNA3, MAP3K1, SOS1, TOPBP1, BIRC2, RBM33, DEPDC7, ATXN2, SLC7A6, HDAC6, TMF1, ANKRD49, MVB12A, CTR9, CHRAC1, TMEM245, SH3BP2, TRAP1, RBMX2, BAG4, GOLIM4, ZCCHC8, YJU2, CDC26, TCF12, SCEL, GSK3B, KLHDC7A, BRIP1, FSAF1, PJA1, TASOR2, TAB2, CEP131, MOSPD3, TUT4, FAM110C, MAP1B, ACOT1, ZNF608, RAD23B, ABCF1, GTF2F1, MAP4K5, SNX9, CDK1, ASXL2, RANBP2, DPH2, TMEM230, ATP1A1, EIF3F, TSHZ1, GIT2, NCBP3, GCLM, WDR91, LSM14B, SP1, DMAP1, MIB1, RUFY2, AKAP12, GPR39, PASK, ETHE1, SYNE2, KIF21B, RBM7, MIA2, WTAP, EEF1G, ZWILCH, UBE2E3, NFATC2IP, WDR33, ZNF687, PSMA5, RRP9, EHD1, VRK3, CFDP1, PDLIM7, PPL, ZW10, KIAA0586, ERRFI1, ALKBH5, MAK16, BYSL, KANK3, KIF1C, VPS26B, CDK16, MTMR14, ANKRD10, VIRMA, MTFR1, RBM17, GNL3, MUS81, KIF18B, RBMX, CTDP1, PROSER2, RPLP1, MCM10, FARP1, IK, TALDO1, RPAP3, UHRF1, ESYT1, COPS3, HDAC1, JMJD1C, USP36, SYDE1, SPRY1, GPALPP1, AAAS, ANXA5, NCBP1, SVIL, MRGBP, ALS2, BLOC1S3, BAG3, PIEZO1, E2F4, PNN, PPP1R12A, KRT7, PAPOLG, EHD2, TDP1, ARPC1B, TWF1, ZNF148, LASP1, GPHN, STK11IP, TRPS1, GPSM2, SNX12, MTMR1, ACLY, HMGA2, PAK4, BAIAP2L2, SRPK2, MNAT1, TRAPPC12, CLTC, PCYT1A, DENND5A, SDE2, AAGAB, CCDC86, NGDN, SRSF1, PRKCI, YES1, FNDC3A, BCL7B, NPAT, SLIRP, ZNF516, JCAD, AIMP2, RGL2, KDM4C, POLA1, ADAM17, BNIP3, DMWD, CSNK2A1, CLSPN, RPL18, ARHGAP21, HIRIP3, NONO, CPSF6, NUP98, ARHGEF16, WWC1, EHD4, RALBP1, VCP, WASL, KIAA1671, POM121, ANKRD17, MRPS28, CDK18, FAM114A1, ID2, ERCC6L, WDR47, FAM120A, CDC42EP1, SLX4, DOCK11, STEAP2, SSB, CC2D1A, MRTFA, DGCR8, ARL14EP, TAF7, EVI5, TOR1AIP2, CD2BP2, TNRC18, STK10, NOP14, USP14, STON2, BCKDK, ZBED6, VCPIP1, BUB1B, NCOA6, MEX3C, DAB2, BOLA1, SUGP2, RBM19, RIN3, FBXO6, SKP1, ACSS2, UNC119, HSPD1, GNL1, HEATR3, NASP, MAPK1, C2CD2L, ATRIP, CERT1, WNK4, VPS53, UBR5, PAK2, IPO9, POLR1F, CDC45, ZFAND2B, NCOA3, GCC1, FAM76B, KHDRBS1, EAF1, KGD4, DEPDC1B, MAPKAPK2, WAPL, AKR1B1, NECAP2, SMARCA2, DAXX, GTF3C2, PACSIN3, APEX1, RRP7A, PFAS, SIK2, HEXIM1, TLK1, RNF40, BRD8, MID1IP1, NDRG1, CCP110, BRD2, PSMD14, GRB7, MACIR, BRF1, RNF2, EPB41L4A, MAP3K21, PAIP2, ZNF106, MMACHC, NCAM1, FAM91A1, PPP1R13L, DYNC1H1, CPSF1, NAA15, GPN1, MEX3D, NUP107, TRIM56, PBK, PDCD4, TBC1D15, SNX30, SH2D5, SNX5, HMGN1, ZFP91, RBPMS, ITPRID2, EPS8, MYLK, TANC1, AIMP1, TUSC2, ZDHHC8, BRAF, COMMD1, KNOP1, MCRIP2, RELB, UHRF2, KIAA1549, E2F8, PAIP2B, CALCOCO1, MED26, STARD13, FLNC, TMEM186, SNX15, MED13L, SASH1, JADE3, HSP90AA1, REEP3, GCK, MPHOSPH10, BMPR2, MAP4K4, TMCC1, RASL12, RAD54L, SRSF4, NUP43, INTS13, CHD1, PRMT2IP, RLIM, AARSD1, ABCC1, ATG2B, PHLPP2, USP15, EDC3, DVL2, KHSRP, MECOM, LRFN4, SEC61B, DPH1, C1orf198, DYRK1A, RYBP, NT5C2, ZBTB3, RNF187, RAI14, INPPL1, NMD3, JADE1, GOLM1, WIPI2, ZHX1, TBC1D10A, INTS8, WASF2, MAVS, SEPTIN5, GRWD1, WDR90, SIRT6, ARL6IP4, NOAZFP, TSSC4, SLC25A46, BAP1, RAP1GAP2, FAM193A, ZNF768, MORC2, SLC4A7, SRGAP2, UBA5, BRD7, PITPNM1, ARHGEF28, ABCA2, PDE12, SERBP1, ZGPAT, SRGAP3, KIF5B, ANXA2, MYO5A, HNRNPUL2, COPE, RPL18A, SP3, LRCH3, RAD54L2, UGP2, BUB1, DONSON, RPRD1A, PLCD1, GRK2, ZHX3, ARFGEF1, PLPP6, PACC1, FNBP1, HSPBP1, FXR2, DDX39A, STIM2, DTNB, RAD9A, KLC4, KPNA4, MSANTD2, TMEM131, COIL, SMCHD1, RNASEH2A, CCAR1, MAP3K11, CAND1, RPL4, IFNGR1, BHLHE40, MDC1, AP4E1, AFAP1, TFEB, MAP3K3, CBX6, SLC20A1, SF3A1, LZTS2, ABRAXAS2, C9orf40, MTCL2, CENPE, NUP188, PAX8, NOMO1, VAV2, PDCD11, TRIP6, USP24, SLC35H1, CASP2, USP1, NXF1, GPRC5C, RPP25L, COG3, COPG1, KAT6A, ATAD1, INTS15, TBC1D12, WBP11, INTS1, TMSB10, CEP170B, MAGI3, GRSF1, TRAPPC14, PHF23, SIK3, RIC1, PDLIM2, KIF16B, TPD52L2, MCM2, ZFR, SEC23IP, JUP, ISCU, SEC22B, SRP14, STMN1, PEX14, PDIA6, BLTP3B, SNAP23, MIEF1, KIF20A, BORCS6, DNAJA2, ANLN, ZNF800, NVL, CD2AP, CTNNA1, PSME3, SETDB2, HES1, LCOR, DOCK1, RNF19A, EP300, UBXN1, RBFA, CPD, SLC6A6, PHLDB2, RHPN2, TOP2A, PDE3B, SNRK, TPT1, OTUB1, NUP133, ADD1, NELFB, CCAR2, KRT18, ZMYM3, SPRED1, SMG8, ERBB2, SETD6, BASP1, LIG1, NCOR1, TRIP12, IWS1, TFDP1, NAB2, PPP1R2, SAMHD1, CDC42EP2, ADAT1, GGA2, ARHGAP12, LIMD1, CHCHD6, HTATSF1, IRF3, CDCA3, TGM1, ASH1L, EXOSC5, ATG16L1, SMTNL2, SLX9, ZC3H11A, METTL1, NUP160, DCAF6, KIAA1328, FOXC1, PGM1, DVL3, C6orf132, ANKS3, UNC45A, WDTC1, HECTD1, MEF2D, FGD6, SEC62, NCOA5, MLH1, WDR43, NME1, EIF5B, TUT7, EEF2K, ZNF592, RPS3, RCOR2, TRAM1, SUPT7L, BLM, EPS15, RTKN, SCAF8, EVL, EIF3C, TACC1, POGZ, LUZP1, SNX1, CDCP1, USP42, CASP7, DIP2B, DDI2, ALKBH3, HSPA8, UBE2O, CA13, KHDC4, FGD4, TERF2IP, SERINC1, AUP1, SORBS3, AHCTF1, VPS72, PLCG1, GATAD2B, SMC3, RSRC2, OCIAD1, WWC2, BRIX1, MCM6, CEP85, APC2, ZNF703, SCAP, TXNRD3, TNFAIP3, RPS6KA3, CLCC1, SMG6, UFD1, CENATAC, RRP1B, CLK4, NCAPD3, NUCLEOLIN, PDLIM4, CAP1, RRAD, FLNB, TCOF1, BAD, PPP4R3B, TOX4, CDK11B, IRS2, SPICE1, MTA2, PTPN13, STRAP, POLA2, PALM3, SART1, DDX20, C1orf52, RIC8A, AMOT, GIGYF1, TSNAX, IGF2BP1, PRR15, FAM177A1, NOC2L, LUC7L3, SKA3, GATAD2A, RAD18, CEP41, PBDC1, LYST, REXO1, CERS2, PREP, EIF6, SYNPO, NSD3, LRP1, KLRG2, PPHLN1, WDR44, NAP1L4, PI4K2B, NRBF2, CCDC97, RAPGEF2, CDK12, MCM4, SAMD1, TRIR, MYCT1, MEPCE, ELP1, ATAD2, GRAMD2B, PPP1R11, CBX2, CEP170, ERCC5, BRAT1, IFNAR2, RBMS2, KLC1, SCX, ASF1B, PLEKHA6, TARDBP, IGF2R, DCK, HMGCS1, CDS1, ACBD3, SPAG7, PRPF38A, SLC43A2, UTP14A, NSRP1, ITPR3, ATG7, STRN, CHMP4B, KDM3A, RSL1D1, CHD2, GIT1, NEDD4, CDC42BPG, TMEM184B, TJP3, FMNL3, TENT4B, SOWAHC, RAB11FIP1, ANKIB1, SH3D19, RPL6, ARMC10, HSPA1A, THUMPD1, RANGAP1, NUP214, UGDH, ILRUN, ZBTB14, POLDIP3, CCDC61, CSRP1, DPYSL2, CBY1, SENP3, GPKOW, ARHGAP17, NRBP1, AFF4, PDS5A, SNX17, EEIG2, UBE3B, PTPN14, SLC7A1, METTL26, MLLT10, CASP12, ELFN1, RABGAP1, CAMSAP3, PDCL3, HSP90B1, PLCD3, LRRC47, TBC1D5, CCDC18, KIAA1143, CDS2, CCDC25, PABIR1, TOE1, PTPN21, DGKQ, STAU1, MFAP1, MCMBP, DDX21, FOXO1, FRA10AC1, GEM, REEP4, PLEKHA1, XPC, DENND2A, IER3, NPHP4, UBE2Z, PCMTD1, BAG6, WDR55, OBI1, KATNB1, COPB2, SMARCAD1, HSPH1, ARHGEF12, PPIG, STARD10, CTNNB1, HUNK, TBCB, C1orf116, CLASP1, GGA3, CKAP4, RAVER1, CNOT3, APRT, ARFGAP2, TPRN, RPLP0, PSRC1, GRIPAP1, CETN2, CRKL, FUNDC1, IGF2BP3, BLNK, MAP2K2, DCAF5, RPS6KA4, HDAC2, ARL13B, PHF12, TAF12, NME2, EFHD2, LARP4, PDAP1, BRSK1, INF2, CCNL2, DDX10, APBB1IP, RBBP7, F2RL1, NPM1, STT3B, CLK2, HIRA, SAP30L, TSC22D4, SLC5A6, FHDC1, VGLL4, GORASP1, BCAS3, PLPP2, WASF1, CAMSAP1, CDCA2, UBXN4, MED15, VSIG10, FBXO42, PIP4P2, PEBP1, ARHGAP11A, NAA30, H1-4, LIN37, ALMS1, APPL1, PDHA1, RGS12, PLEKHG3, TRAPPC10, FZR1, BNIP3L, PPM1G, PSMA2, RBM20, CCNK, SARDH, RAN, RRBP1, ATXN1, AHCYL2, CDC20, CFAP97, TBCD, RPS17, EMB, PSMA3, MARCKS, KIF4A, EEF2, LRP2, CEP152, RAB11FIP5, EIF2AK3, RIOK2, GSTM1, DDX55, CCDC6, NUP210, CYS1, AJUBA, TTC7A, CRTC2, SLC5A3, TAF6, GMEB2, ELL2, MOV10, TNRC6C, LSM12, GSK3A, INO80B, RNF213, SLC12A2, TMEM176B, GOLGA5, SUZ12, MCPH1, MASTL, MAPK11, STX7, TAF3, IPO7, KIF13A, MSL2, PARN, ZSCAN21, REST, OSBPL11, AMPD3, CMTR1, NKTR, SH2D4A, C14orf93, BNIP2, PSEN1, HSPB8, CBX8, SAP30, ZZZ3, ATP5F1A, NR2F6, MCM3AP, FOXO3, ROCK2, EVPL, IRS1, DNAJA1, RSBN1, RER1, TRA2B, EHMT2, PAK1, UNG, MEA1, DDX1, SLC9A1, AMPD2, KCTD15, UTP18, HABP4, RPL31, PPP6R1, CASKIN2, ENO1, NDRG3, PI4K2A, RBMS1, DCPS, PCNX3, PROSER3, PTPN3, ATRX, RMDN3, EIF3A, TULP3, CDR2, PIKFYVE, FOXA1, SNX7, SRSF2, ANKRD28, ASH2L, CDC37, KLF16, TUT1, TOM1, DDX42, USP54, BEND3, ATL2, SH3BP1, CLK1, PSME2, SLC39A6, MBD2, RASA3, ZFPL1, FHOD1, CEP76, SCAMP3, RERE, EXO1, CTPS1, USP4, RAB3GAP1, KIF15, API5, ZFYVE19, TAB1, UPRT, BACH1, GGA1, SPAST, ZFP36L2, PSMD9, AGAP1, SMIM13, SHROOM2, WDR3, PEG10, AGO2, CSTF2, INTS10, MSH6, CSDE1, RPSA, EXOC4, STAG2, ARMC1, G3BP1, PSMF1, USP20, EDC4, MRTFB, PMS2, YTHDF2, GPBP1L1, FOSL1, UTP15, MBNL1, C18orf21, ZNF281, CNPY4, GTSE1, ARHGAP29, PML, C4orf46, LPAR2, TFIP11, AIF1L, SMG1, RASSF6, TOP1, HDGF, ZC3H8, TXLNA, AKT1S1, SLC12A4, ALDH1A2, GNL2, RPUSD1, CDC42EP4, NAP1L1, GABPB2, AKAP8, SLC33A1, SMARCD3, CWC15, TBC1D10B, MKRN2, CDKN2AIP, GTPBP1, LTV1, SAP30BP, ESS2, CHORDC1, PLPP3, U2AF2, RRP8, ARHGEF17, PLEKHM3, MYH10, DDX51, DSG2, CHAMP1, SMARCA5, AP3B1, NUMBL, PLEKHO2, PUS7L, CCNL1, RPS27, EMD, ISYNA1, NMT2, FARP2, CAMK2D, KIF11, PIAS1, PURA, PRRC2A, HCFC1, CAPRIN1, TNRC6A, TMEM40, PPAT, DENR, NFRKB, ANXA3, RBM14, SOD1, LEO1, TMX1, LRRC41, RAB12, ADCY6, CRTC3, GTF2B, ZC3H18, NELFA, INTS12, PGRMC1, IMPACT, EIF5, SH3PXD2B, PTPRK, BRD4, CDC42BPB, TRRAP, KDM1A, FGD3, DOK1, TPX2, CAV2, PSIP1, RBM28, FLCN, RPUSD2, ANKRD44, MTMR2, PHIP, GCFC2, TMCC3, RIOK1, KDF1, IMPDH2, KNL1, RICTOR, RPS10, UBAP2, AKTIP, ARFGEF2, PSMD2, ETV3, ENKD1, FTSJ3, SLC39A10, SHROOM4, MAST4, ATG4B, TRIM24, CNNM4, PHF2, LRCH4, DEK, CDC42SE2, BRD9, SPECC1L, GPAM, PRPSAP1, PWP1, DDX54, PLEKHA2, CCDC12, TTF2, CSNK2B, CLASP2, SRPRA, FADD, GBA2, VPS13B, HSPG2, TTC1, RIPK1, PSPC1, SRSF9, THOP1, TRA2A, REM2, SACK1H, ARHGAP35, EPB41, BLOC1S4, ARPP19, BRCA1, AVL9, MELK, TJAP1, APBB2, ESF1, GIGYF2, EIF2S1, TNK1, ALAD, CLK3, ORC1, H1-3, DMD, ZNF609, USP16, RRAGC, LATS1, PTOV1, PRAG1, KARS1, LY75, UBE4B, FOXN3, AVEN, SH2B3, PFKFB2, C17orf75, HOOK3, CHERP, OTUD4, DNMBP, SOCS6, TICRR, SARNP, RAD51AP1, LACTB2, CNTROB, MAP3K5, GPATCH4, NACA, ATP7B, RPL17, DDX24, GCH1, DIDO1, SPC24, ZC3H3, TBC1D2B, CDCA7L, RPLP2, ATP13A1, CBX1, SND1, MTFR2, PANK1, MSL1, PIP4K2B, MISP, C10orf88, SUPT6H, MAPK3, CDK2, PACSIN2, RANBP1, PPIL4, PHAX, ZNF830, STAT5A, SPTBN1, PRKCA, GPRC5A, MTFR1L, ARHGAP27, JPT1, ADH1C, CDT1, PRPSAP2, FOXM1, TINF2, NOPCHAP1, ZNRD2, PAGR1, CEP135, INTS3, ATR, SCNM1, SREK1IP1, PDK1, RABL6, IQGAP1, JMJD6, ZNHIT3, RNF20, CYB5B, LBR, PIK3R4, AMMECR1, CCT3, EIF3E, MAP3K2, ZC3H4, MST1, DBR1, CHMP4C, NFIB, CHCHD2, MVP, MYH9, RBM12, HACD3, ATXN3, PPP1R13B, PINX1, NOL8, EIF4A1, TONSL, UCKL1, BAZ1A, ATF7IP, GPS1, GOT2, PGM2, BICC1, RAB23, SRF, UBL7, NUCB1, WBP4, MACF1, MCM3, CRYAB, IGHMBP2, STUB1, SUPT5H, R3HCC1, SH3BP5L, CTTNBP2NL, IKBKB, PACS1, RPS20, HDLBP, LCA5, TMEM102, SPAG5, RRP12, KDM2A, GPATCH8, CBL, NUCKS1, PTPRJ, RAB14, DCP1A, SSR1, SAFB, SLC4A11, NECAP1, ACSM1, DOCK6, KCTD3, ADAT2, SH3BP4, INPP5E, MLF1, RNF168, DMXL1, IGSF5, TRIM28, SLC35E1, PDE5A, CAPG, SLC20A2, NAXE, DYNC1I2, RCOR1, RPS3A, CACTIN, CDH6, TTF1, SENP7, PDCD5, PCIF1, JDP2, PRKD3, POLR2A, VEPH1, ARHGAP1, TPD52, SCIMP, TBC1D17, FAM110A, PTGFRN, RC3H1, FBXO28, EPS15L1, ATG2A, MCRIP1, EFTUD2, SNTB2, USP53, PPP4R3A, IFT38, MPHOSPH8, RANBP3, PRRC2B, LYSMD1, TUBB, ULK1, CARMIL1, TOMM70, CLTA, HEATR5A, STX16, MCRS1, APOBR, KPNA2, CCDC85C, MAST2, KLF3, ELOA, UBQLN2, EPS8L2, SNX2, ASNS, NOP58, RB1CC1, CTNNAL1, EGFR, WIPF2, RRP15, KRI1, FASN, LGALSL, ERI1, IRX5, ARFGEF3, KRT19, DDX41, ACO2, AGPS, RRM2, CGN, SPP1, RPL5, MICALL2, WDR70, OSBP, IFT54, WRAP53, PSMD1, RHBDF1, PGM5, MSRB3, CCNE2, NUDT5, N4BP1, CBARP, USP9X, NPM3, ZDHHC5, GJA1, SLBP, FOXK1, NMNAT1, MPZL1, VANGL1, SFSWAP, CCDC102A, RAB3GAP2, BCCIP, EIF3G, RBM34, CASP8, TOP2B, SEPTIN7, MLLT3, SCARF2, DHX29, PPM1K, SUDS3, SPHK2, DTD1, TNRC6B, SOWAHB, GORAB, CHD4, PSMC4, RXRA, FYCO1, TMEM51, RPS2, MAN1B1, KIAA0930, BAZ1B, PTPN1, EIF2AK2, CCDC93, TPR, PARVA, NRBP2, SLC7A6OS, MIOS, SNX16, WDFY3, ERF, SYNJ1, RBSN, BBLN, MAP2K4, RBM25, LEMD2, IRF9, SRA1, GEMIN5, TRMT1, METTL3, SRPK1, RIOX1, ANKS1A, TAF9, L3MBTL2, ARHGAP23, PPP6R2, PELP1, STX4, INO80C, CRY1, TRPM4, ESCO2, VPS4B, LDLRAP1, HSP90AB1, PPP1R7, ADRM1, SUGP1, RBM15B, ARAF, ELL, KCNK1, DSN1, C9orf78, NOP56, TPI1, NHERF1, RETREG3, DNAJC5, CRK, AFG2A, SNAPC2, EXOSC9, STIP1, SF3B1, STEAP1, EPPK1, UBR1, TIAM1, RPL12, SIPA1, LIN52, SRSF6, ANXA1, MAST3, RIPOR1, ZNRF2, CBX3, DPY19L1, GLCCI1, IMPA1, SEC31A, STAG1, PARP12, PIP4K2C, STAT1, VAPA, EIF4B, EPB41L2, KMT5A, PARD3, PRC1, TBC1D8B, MCM7, MTSS1, IRF2BP2, LTN1, LSM8, CCDC186, TJP2, TMEM115, PEX19, TOPORS, PRPF3, SYAP1, CAAP1, NUDC, SQSTM1, PTPN12, VDAC2, HMGA1, MDH1, SACK1G, FEZ2, RFX1, PRPF38B, ZFAND5, ATP2B1, ZCRB1, TTC4, KLC2, NEK9, PAN3, DYNC1LI1, NSUN2, UBA1, SPRY4, BOP1, SAFB2, LPIN3, UBE2J1, DOCK5, POP5, THOC2, ZFHX3, WDR26, PRKD2, OSR1, AKIRIN2, ABCC5, TRADD, PGRMC2, GZF1, EVA1B, SMC4, PLEKHM1, BIN1, MUC4, LAD1, SCP2, MAP2K1, NIBAN1, GYS1, FBXO30, CENPA, DNTTIP2, MED7, NCAPH, RGL3, ITGAV, SAMD4B, PATL1, AMOTL2, GAB1, TRPV4, ANKZF1, NCK1, PNPO, TLE4, LLGL1, PIMREG, CIAPIN1, FKBPL, FNTB, ARL6IP6, GON4L, ZMYM2, GMPS, PWP2, LRRC8D, CARHSP1, KIF23, EMG1, ATN1, RPS8, FAF1
